Paper: PMC4832345
Source: Rummagene, which extracts columns of genes from supplementary tables. Genes are given as human symbols even where the study used another organism, and not in the table's order.

Column: STEM-34-311-s005.docx-0-Supplementary_Table_1_ZFN_target_sites_and_primers_used_in_this_study_1
Caption: Supporting Information Table 1  Click here for additional data file
Genes (11): GAPDH, RHO, OPN1MW, NRL, CRX, ARR3, RPLP0, OPN1LW, MRPL19, OPN1SW, RCVRN

Column: STEM-34-311-s006.xlsx-Sheet1-Unnamed_10
Caption: Supporting Information Table 2  Click here for additional data file
Genes (12): CASZ1, FRMD1, CD70, MAS1, UBE2W, CRX, TMEM17, IRF8, OR51B5, WDR13, ZFP69, SALL3
